Paper: PMC5068718
Source: Rummagene, which extracts columns of genes from supplementary tables. Genes are given as human symbols even where the study used another organism, and not in the table's order.

Column: tp201597a.nxml--Gene
Caption: and clinical characteristics of the patients included in the analysis are described in Supplementary **Table 2**  Location of SNPs in high linkage disequilibrium with rs3129996ABCF1DHX16PPP1R18NRMMDC1IER3
Genes (6): ABCF1, DHX16, IER3, MDC1, NRM, PPP1R18
